Paper: PMC9378491
Source: Rummagene, which extracts columns of genes from supplementary tables. Genes are given as human symbols even where the study used another organism, and not in the table's order.

Column: HON-40-356-s005.docx-0-Suppl_Table_2
Caption: cell lines displayed lower proliferation capacity and higher apoptotic rate (Figure 6B and Figure **S4A**)  Supplementary Material 6  Click here for additional data file
Genes (12): BCL2, CAMK2A, CAMK2B, CAMK2D, CAMK2G, GAPDH, IL10, IRF4, MYC, NFATC1, NFATC2, STAT3
